Paper: PMC12500918
Gene lists read by software from the paper's tables and supplementary files (Rummagene). Names were converted to human gene symbols, whatever the organism studied; row order is not kept.

Column: 41467_2025_63915_MOESM1_ESM.pdf-3-Unnamed_1
Genes (10): C2, PLAC8, C6, BBS9, SUPT20H, C7, C3, C4A, C9, C5

Column: 41467_2025_63915_MOESM1_ESM.pdf-5-Unnamed_0
Genes (19): APLN, IFI6, NAT8, ADAMTSL2, INHBB, AKR1B10, CP, AQP1, COL12A1, GBP4, GSTA1, HLA-DPB1, LRP2, LTBP4, ANGPT2, CD74, P4HB, HLA-DPA1, ANGPTL2
